Source: Rummagene, which extracts columns of genes from supplementary tables. Genes are given as human symbols even where the study used another organism, and not in the table's order.

Genes (13): ATP9A, ATP10D, ATP10A, ATP11C, ATP9B, ATP8A2, ATP8B1, ATP10B, ATP11A, ATP8B3, ATP8B4, ATP8B2, ATP11B
Column: 424_2013_Article_1363.nxml--Organism
Caption: are found in various intracellular compartments of the late secretory and endocytic pathways (Table **1**)  P4-ATPase/Cdc50 complexes and their substrate specificitiesSaccharomyces cerevisiaeNeo1pDnf1pDnf2pDnf3pLeishmania donovaniCaenorhabditis elegansTAT-5Arabidopsis thalianaALA2ALA1Homo sapiensATP8A2ATP8B1ATP8B2ATP8B3ATP8B4ATP9AATP9BATP10AATP10BATP10DATP11AATP11BATP11C

Paper: PMC4062807
